Paper: PMC6120260
Source: Rummagene, which extracts columns of genes from supplementary tables. Genes are given as human symbols even where the study used another organism, and not in the table's order.

Column: SCI2018-5692840.nxml--Host_gene
Caption: other eutherian species. A list of all newly predicted ncRNA genes is provided in **Table 2**  List of novel ncRNA gene candidatesPTPN22—CREB3L4GOLIM4ROBO1RP11-541P9.3BBS9ERBB2SH3BGRMAP3K8MCRIP2LINC01340SCARA5
Genes (10): CREB3L4, ROBO1, SH3BGR, BBS9, MAP3K8, ERBB2, GOLIM4, SCARA5, PTPN22, MCRIP2
